Gene lists read by software from the paper's tables and supplementary files (Rummagene). Names were converted to human gene symbols, whatever the organism studied; row order is not kept.

Genes (17): ANLN, CYTH3, ELL2, EPHA2, GMNN, KCNK17, NAV3, NSD2, PID1, PTPN1, RGN, RNF19A, SIK2, SYTL3, XPO1, ZNF331, ZNF718
Column: 1479-7364-8-10.nxml--Gene_symbol
Caption: Although the NF**2**  Proposed applicable uses of differentially expressed genesEPHA2XPO1SNF1LK2NAV3KCNK17ZNF331GMNNZNF718WHSC1ANLNPSCD3RGNELL2PTPN1BEX5SYTL3RNF19AP1D1

Genes (17): ANLN, BEX5, CYTH3, ELL2, EPHA2, GMNN, KCNK17, NAV3, NSD2, PTPN1, RGN, RNF19A, SIK2, SYTL3, XPO1, ZNF331, ZNF718
Column: 1479-7364-8-10.nxml--Gene
Caption: Although the NF**2**  Proposed applicable uses of differentially expressed genesEPHA2XPO1SNF1LK2NAV3KCNK17ZNF331GMNNZNF718WHSC1ANLNPSCD3RGNELL2PTPN1BEX5SYTL3RNF19AP1D1

Paper: PMC4097955
